Paper: PMC11510098
Source: Rummagene, which extracts columns of genes from supplementary tables. Genes are given as human symbols even where the study used another organism, and not in the table's order.

Column: pharmaceuticals-17-01394.nxml-Table_1-Gene_Name
Genes (10): ITGB1, LAMA5, COL4A5, PCNA, BAX, ITGB8, LAMA4, DAG1, ITGB5, GAPDH
